Gene lists read by software from the paper's tables and supplementary files (Rummagene). Names were converted to human gene symbols, whatever the organism studied; row order is not kept.

Genes (131): ABCG2, ADAMDEC1, ADH1B, AHCYL2, AKAP19, ANPEP, APOE, AQP1, AQP8, ASCL2, AXIN2, AZGP1, B3GNT7, BACE2, BEST2, CA1, CA2, CA4, CA7, CADPS, CCL13, CD163L1, CD177, CD36, CDHR5, CDKN2B, CEACAM1, CEACAM7, CEMIP, CES2, CFH, CFHR1, CHGA, CHP2, CLCA4, CLCN2, CLDN1, CLDN23, CLDN8, CLIC5, CPM, CRIPTO, CRIPTO3, CXCL12, CYP4X1, DHRS11, DHRS9, EDN3, EMP1, F13A1, FABP6, FBLN1, FGL2, FN1, FOXQ1, GALNT6, GCG, GDF15, GDPD3, GLIPR2, GPAT3, GPNMB, GTF2IRD1, GUCA2A, GUCA2B, HAPLN1, HIGD1A, HPGD, HRCT1, HSD17B2, IGF1, IL6R, ITIH5, KLK11, KRT20, LGALS2, MALL, MEP1A, MET, MFAP4, MMP7, MS4A12, MT1M, MXD1, MYC, NDN, NFE2L3, NKD1, NMU, NR3C1, PAG1, PCK1, PDZK1IP1, PHLDA1, PHLPP2, PKIB, PLAAT2, PTN, PYY, QPCT, RNF43, S100A2, SBSPON, SCARA5, SECTM1, SLC12A2, SLC26A2, SLC4A4, SLC51B, SLC6A6, SLCO1B3, SMPDL3A, SORD, SP5, SPARCL1, SPIB, SPON1, STMN2, TACSTD2, TCF21, TCN1, TESC, TGFBI, TMEM171, TNFSF15, TRIM29, TRPM6, TSPAN7, TUBAL3, UNC5CL, ZG16
Column: 9416515.f2.xlsx-Adenoma_vs_normal-Adenoma_vs_normal
Caption: Supplementary Table 1 shows a list of genes common in each comparison and their expressions for each project  Click here for additional data file

Genes (168): ABCG2, ACADS, ADAMDEC1, ADH1B, AGT, AHCYL2, AJUBA, AKAP19, AKAP7, AKR1B10, ANLN, ANPEP, AOC1, AQP8, ARHGAP44, ASCL2, ATP11A, ATP2A3, AURKA, BCL2, BEST2, BIRC5, C1orf115, CA1, CA12, CA2, CA4, CA7, CD36, CDC25B, CDC6, CDHR5, CDKN2B, CEMIP, CHGA, CHP2, CKB, CLCA1, CLDN1, CLDN23, CLDN8, CMBL, CPM, CSE1L, CWH43, CXCL12, DDIT4, DHRS11, DNASE1L3, ECT2, EDN3, ENDOD1, ETFDH, ETV4, F13A1, FAM3D, FOXQ1, FUCA1, GCG, GDF15, GPA33, GPAT3, GTF2IRD1, GUCA2A, GUCA2B, HAPLN1, HEPACAM2, HIGD1A, HILPDA, HMGCS2, HPGD, HSD11B2, IFITM2, IGF1, INHBA, ISX, ITLN1, ITM2C, KCNMA1, KIF16B, KLF4, KRT20, KRT23, LAMA1, LDHD, LGALS2, LYPD8, MACC1, MAOA, MATN2, MB, MEP1A, MET, MMP1, MMP28, MMP3, MMP7, MOGAT2, MS4A12, MT1M, MTHFD1L, MYC, MYO1A, NAAA, NAT2, NEBL, NFE2L3, NR3C2, NXPE1, PADI2, PBLD, PCK1, PDCD4, PDE9A, PHF19, PHLDA1, PHLPP2, PIGZ, PKIB, PLA2G10, PLCE1, PMEPA1, PRKACB, PSAT1, PYY, RETREG1, RHBDL2, RRM2, S100A2, SACK1D, SAMD13, SCARA5, SELENBP1, SLC17A4, SLC26A2, SLC29A1, SLC4A4, SLC51B, SLC60A1, SLC6A6, SLC7A5, SLCO4A1, SLITRK6, SMIM14, SMPDL3A, SORD, SPIB, SPON1, SRI, ST6GALNAC1, STMN2, SULT1A1, SULT1A2, TCEA3, TEAD4, TESC, TGFBI, TMEM37, TMT1A, TPX2, TRIB3, TRPM6, TSPAN7, UBE2C, UGT1A8, UGT1A9, VIPR1, ZG16
Column: 9416515.f2.xlsx-Carcinoma_vs_normal-Carcinoma_vs_normal
Caption: Supplementary Table 1 shows a list of genes common in each comparison and their expressions for each project  Click here for additional data file

Genes (26): C11orf96, CLCA1, COL12A1, COL1A2, COL3A1, DCN, ELAPOR1, EPHA4, FADS1, FN1, G0S2, HEPACAM2, HMGCS2, INHBA, L1TD1, NXPE1, PCSK1, PLAU, SLITRK6, SPARC, SPON2, SPP1, ST6GALNAC1, SULF1, TCEA3, TCN1
Column: 9416515.f2.xlsx-Carcinoma_vs_adenoma-Carcinoma_vs_adenoma
Caption: Supplementary Table 1 shows a list of genes common in each comparison and their expressions for each project  Click here for additional data file

Paper: PMC6106857
